Paper: PMC10897215
Gene lists read by software from the paper's tables and supplementary files (Rummagene). Names were converted to human gene symbols, whatever the organism studied; row order is not kept.

Column: 41598_2024_55365_MOESM1_ESM.docx-0-Primer
Genes (5): CASP14, CCL17, FLG, GAPDH, IL6
